Source: Rummagene, which extracts columns of genes from supplementary tables. Genes are given as human symbols even where the study used another organism, and not in the table's order.

Genes (8): POR, HSD17B3, CYP3A4, HSD17B1, CYP1A2, CYP11A1, CYP1B1, CYP1A1
Column: tropicalmed-09-00177.nxml-Table_1-Unnamed_11

Paper: PMC11360082
